Gene lists read by software from the paper's tables and supplementary files (Rummagene). Names were converted to human gene symbols, whatever the organism studied; row order is not kept.

Genes (15): ASNS, ATP2A3, CFDP1, CFLAR, CHCHD2, CTTN, DENND2D, FAM120C, FRMD4A, IGF2BP2, NPM3, NQO1, PLEKHO1, RAB11FIP1, SELENBP1
Column: Table_1.docx-0-Gene_Name
Caption: and the correlation coefficients of their corresponding risk genes ( Figures 3D, E , **Table S1**)  Click here for additional data file

Genes (13): ASNS, ATP2A3, CFDP1, CFLAR, CHCHD2, CTTN, DENND2D, FRMD4A, IGF2BP2, NQO1, PLEKHO1, RAB11FIP1, SELENBP1
Column: Table_4.docx-0-Gene_Name
Caption: The original contributions presented in the study are included in the article/ **Supplementary Material**  Click here for additional data file

Paper: PMC9016149
